Paper: PMC3840609
Gene lists read by software from the paper's tables and supplementary files (Rummagene). Names were converted to human gene symbols, whatever the organism studied; row order is not kept.

Column: 1471-2164-14-798.nxml--ID
Caption: muscle development in many vertebrate species including mice, dog, sheep, cattle, horse and human [7,10,11,1**6**]  The genes in the GDF8-specific sub-networkCBLBCLDN10ENOX1ETV6GDF8LRRK1MBNL1NPHP4ODZ3PARNTMPRSS11FTNFRSF10AUNC5C
Genes (10): BABAM2, BTC, DGKH, DNAJB14, FHIT, IRAG1, NELFCD, PRLHR, STX12, USP40

Column: 1471-2164-14-798.nxml--Unnamed_0
Genes (36): ADAM15, AGTPBP1, ALK, ASB5, ASIC2, BABAM2, BMAL2, CAPN2, DENND5A, DNAJC2, ELMO1, ELOVL5, FSHR, GRIK2, IGSF21, INSR, IRAG1, ITPKB, JAZF1, LPL, MXD4, NCAPG, PBX4, PDE4D, PLCB4, POLR2G, PPP1R3A, PTPRD, RBMS3, RGS7, SCPEP1, SMG6, SPAG9, THSD7A, UBR4, ZBTB16

Column: 1471-2164-14-798.nxml--GeneID
Genes (12): CBLB, CLDN10, ENOX1, ETV6, LRRK1, MBNL1, MSTN, NPHP4, PARN, TMPRSS11F, TNFRSF10A, UNC5C

Column: 1471-2164-14-798-S3.xlsx-Additional_file_3-gene
Caption: structure, which is characterized by many lowly and only a few highly connected nodes [4**3**]  Additional file 3List of the genes in the association weight matrix (AWM) and their number of connections in the growth network, the metabolites-only network and in each of the 10 random networks. The table lists all genes included in the AWM and provides the total number of connections for each of the genes in the growth network, the metabolites-only network and in each of the 10 random networks  Click here for file
Genes (965): ABCD1, ABCG1, ABI3BP, ACACB, ACP6, ACRV1, ACSL5, ACVR1, ADAM10, ADAM12, ADAM15, ADAM17, ADAM19, ADAM32, ADAM9, ADAMTS14, ADAMTS16, ADAMTS17, ADAMTS18, ADAMTS20, ADAMTS8, ADAMTSL1, ADARB2, ADCY5, ADH6, ADRA1A, AFAP1, AFDN, AGBL3, AGO4, AGPAT4, AGTPBP1, AIG1, AKAP9, ALCAM, ALDH1A1, ALDOC, ALK, ALOX12B, ALPK1, AMBRA1, AMDHD1, AMDHD2, AMMECR1L, ANAPC16, ANK3, ANKRD22, ANKS6, ANO4, AP3S2, AP4S1, APBB2, APC, APP, AQP7, ARFIP1, ARFRP1, ARHGAP35, ARHGEF18, ARID4B, ARL10, ARRB1, ARRDC4, ARSB, ASAP1, ASB3, ASB5, ASB8, ASIC2, ASPSCR1, ASXL3, ATF7, ATG10, ATPAF1, ATR, ATRN, BABAM2, BACH2, BATF2, BCAS3, BCAT2, BDH1, BHLHE23, BLCAP, BMAL2, BMPR1B, BNC2, BNIP3, BPTF, BRINP3, BTC, BTD, BTF3L4, C1QTNF7, CA10, CABP7, CACNA1B, CACNB2, CACNB4, CACNG2, CADM1, CADM2, CALCR, CALN1, CAMK2G, CAMSAP1, CAPN2, CARMIL1, CASP1, CBLB, CC2D1B, CCDC122, CCDC14, CCDC81, CCDC86, CCIN, CCND2, CD38, CD5, CD53, CD80, CDC14B, CDC37L1, CDCA2, CDCA7L, CDH13, CDH15, CDH18, CDK17, CDK6, CDYL2, CEMIP2, CEP112, CEPT1, CFAP57, CFHR2, CHCHD6, CHD1L, CHEK2, CHRNA9, CLDN10, CLDN18, CLIP2, CLK3, CLVS2, CMTM4, CMTM8, CNTLN, CNTN4, CNTN5, CNTNAP5, CNTRL, COBL, COL11A1, COL13A1, COL25A1, COL28A1, COL4A4, COL8A1, COLEC11, COMMD1, COMMD10, COP1, COPG1, COQ9, CORIN, CORO1C, CPNE8, CPQ, CPS1, CPVL, CRAMP1, CREB5, CRTC3, CRYGA, CSMD1, CTBP2, CTNNA3, CTNND2, CTSK, CTSS, CTTNBP2NL, CUL3, CYP2U1, DAB1, DAPK1, DBT, DCN, DCTN6, DDAH1, DDI1, DDX56, DENND5A, DEUP1, DGKB, DGKG, DGKH, DGKI, DHRS7, DHX37, DIAPH3, DIP2A, DIP2B, DIS3, DLC1, DLG2, DMAP1, DMGDH, DMTF1, DNAAF10, DNAAF4, DNAH7, DNAJB14, DNAJC2, DNAJC22, DOCK5, DOK2, DOP1B, DPP10, DPYD, DRC10, DRC11, DSE, DST, DYNC2LI1, DYRK1A, EDEM2, EEA1, EED, EEFSEC, EEIG1, EFHC1, EGF, EIF2B3, EIF4E2, EIPR1, ELAPOR2, ELAVL4, ELMO1, ELOVL5, ENOX1, ENPP2, EPB41L4A, EPB41L4B, EPB41L5, EPHA7, EPHB1, EPS15L1, EPS8, ERC2, ERCC8, ERG, ERP29, ESPNL, ESR1, ESRRB, ETNPPL, ETS1, ETV5, ETV6, EWSR1, EXOC1, EXOC2, EXT1, EZH2, FADS2, FAIM2, FAT3, FBLN7, FBXO3, FBXO34, FBXW8, FCGBP, FCGR1A, FCGRT, FCRL3, FDFT1, FGF12, FHIT, FIG4, FLCN, FMN1, FNDC1, FOCAD, FOXK2, FOXP1, FOXP4, FRMD4A, FRS2, FRY, FSD1L, FSHR, FSTL4, FTO, FUBP3, FUCA1, FYB1, G2E3, GAB1, GABBR2, GABRB2, GADL1, GALM, GALNT18, GAS2, GAS6, GAS7, GCSAM, GDA, GFRA1, GFRA2, GGT6, GIPC2, GLDN, GLIS1, GLOD4, GLRA1, GNAI1, GNAQ, GNB2, GNG2, GNG4, GNPAT, GPA33, GPC5, GPC6, GPR45, GRB2, GRIK1, GRIK2, GRIN2B, GRK5, GRM7, GTF2A2, GTF2E2, GTF2F2, GTF2IRD1, GTF3C1, GULP1, H1-8, H2BC21, HABP4, HADH, HDAC5, HERC3, HERC4, HGSNAT, HNF4G, HNRNPLL, HOMER1, HOOK3, HPSE2, HS1BP3, HS6ST3, HSD17B8, HSF2BP, HTR4, HTR6, HTR7, IARS1, IARS2, IFNLR1, IFT81, IGF2BP1, IGF2BP2, IGSF21, IL1R2, IL20RB, ILDR1, IMPG1, INPP4B, INSR, INTS10, INTS4, INTU, INVS, IP6K3, IRAG1, ISG20, ITGA5, ITPKB, ITPRID2, ITSN1, JAZF1, KANK4, KCNB2, KCND2, KCNG2, KCNJ1, KCNK10, KCNK2, KCNK5, KCNMA1, KCNN3, KCNN4, KCTD8, KDM1B, KDM2B, KDM5B, KHDRBS3, KIF13B, KIF1A, KIRREL3, KLHL27, KLHL32, KRT74, KRTAP10-12, KSR2, KTN1, KYAT3, LAIR1, LAP3, LARGE1, LASP1, LAYN, LBH, LCMT1, LCN12, LDB2, LEF1, LENG9, LHFPL3, LHX5, LIMA1, LIMS2, LIN7A, LINGO2, LINS1, LIPK, LITAF, LMF1, LMX1B, LOXL2, LPAR1, LPAR3, LPCAT4, LPL, LPP, LRCH1, LRP6, LRP8, LRRC20, LRRC41, LRRC4B, LRRC7, LRRC8C, LRRFIP1, LRRK1, LRRK2, LRRTM3, LTBP1, LY6D, MACF1, MACROD2, MACROH2A2, MAML2, MAML3, MAN1A1, MAN2A1, MAP1B, MAP2K6, MAPK10, MAPK8IP3, MAPKAP1, MARCHF3, MASP1, MBIP, MBNL1, MCTP2, MCUB, MDGA1, MDGA2, MED15, MED26, MEGF10, MEGF11, MELK, MET, METTL2B, MFAP2, MGAT4C, MGST1, MGST2, MIA2, MKNK1, MLKL, MLLT3, MLLT6, MLPH, MLYCD, MMP2, MMP7, MOV10, MPRIP, MPV17L2, MPZL1, MRPL48, MSI1, MSTN, MSX1, MTMR4, MTNR1A, MTR, MTTP, MTUS1, MUSK, MVK, MXD4, MYB, MYH11, MYH14, MYH15, MYL2, MYO10, MYO5C, MYO9A, MYOM1, MYRIP, MZF1, NAALADL2, NALCN, NALF1, NCAPG, NCOA2, NCOR1, NDRG3, NDST4, NDUFA9, NECTIN1, NEDD4, NEDD9, NEGR1, NEIL1, NEK11, NELFCD, NELL2, NFIB, NFKBIZ, NFX1, NID2, NIPA2, NIPAL1, NIPBL, NKAIN2, NKX3-1, NLN, NOCT, NOS1AP, NPC1, NPEPL1, NPEPPS, NPHP4, NPNT, NR2C2, NRG1, NRG3, NRP2, NRXN1, NTM, NTRK2, NUB1, NXPH2, ODAM, OPCML, ORC4, ORC5, OSTF1, OTOF, P4HA2, PACS1, PAFAH1B2, PALM2AKAP2, PAPPA, PAQR7, PARD3, PARN, PARP4, PBX1, PBX4, PCDH7, PCDHGA8, PCED1B, PCNX2, PCOLCE2, PCP4, PCSK5, PCSK6, PDE11A, PDE1A, PDE4B, PDE4D, PDGFC, PDGFD, PDK4, PDZD8, PDZK1, PEBP4, PEDS1, PEX5L, PGM5, PGRMC2, PHLPP2, PI4KA, PIGF, PIK3R1, PINX1, PIP4P1, PKIA, PKP2, PLA2G12B, PLA2G2A, PLA2G5, PLCB1, PLCB4, PLCH1, PLCH2, PLCL2, PLCXD3, PLEKHA2, PLEKHA5, PLEKHA8, PLEKHG5, PLET1, PLOD2, PLS1, PNPLA6, POC5, POLE2, POLR1E, POLR2G, POLR3A, POMGNT1, POU6F2, PPA2, PPAN-P2RY11, PPARA, PPM1F, PPM1H, PPOX, PPP1R14C, PPP1R3A, PPP1R7, PPP1R9A, PPP6R3, PRDM5, PREP, PRIMPOL, PRKACB, PRKAR2B, PRKCA, PRKCB, PRKCD, PRKCH, PRKCI, PRKG1, PRKN, PRLHR, PROC, PROCR, PRP4K, PRUNE2, PSAT1, PSEN1, PSMC3, PTK2B, PTPN23, PTPN5, PTPN9, PTPRB, PTPRD, PTPRG, PTPRM, PVALB, PYGO1, QSER1, RAB11FIP4, RAB30, RAB3B, RAB3GAP2, RABGGTB, RAD23B, RAD54L, RAPGEF4, RAPGEF5, RASA3, RASAL1, RASL10A, RBBP6, RBFOX1, RBFOX2, RBFOX3, RBL1, RBMS3, RBPMS, RECK, REEP5, RFC5, RGS10, RGS5, RGS7, RHCG, RHOB, RHOBTB3, RHPN1, RIC3, RICTOR, RIOK2, RIPK1, RMND1, RNF135, RNF17, RNF175, RNF19A, RNF213, RNF216, RNF220, RNF38, RNGTT, ROBO2, ROPN1, ROR2, RORA, RPLP1, RPS4Y1, RPS6KA2, RPS6KC1, RSBN1L, RSPH4A, RTKN2, RTN4IP1, RUNDC3B, RUNX1, RXFP1, RYK, RYR3, S100A3, SACM1L, SAFB, SAFB2, SAG, SAMD12, SAP30BP, SARDH, SCAP, SCHIP1, SCML4, SCN8A, SCN9A, SCPEP1, SDC3, SDK1, SEC14L4, SEC22A, SEC23A, SEC24D, SECISBP2, SEMA3D, SEMA5A, SESTD1, SF3B6, SFSWAP, SGK2, SGPL1, SGSM1, SH3BP4, SH3GL2, SHANK1, SHISA9, SLC16A14, SLC16A7, SLC18A2, SLC1A7, SLC22A5, SLC24A3, SLC25A15, SLC26A4, SLC27A1, SLC2A13, SLC35E4, SLC35F3, SLC44A1, SLC6A1, SLC6A9, SLC7A11, SLC7A5, SLC9A9, SLCO3A1, SLFN14, SLIT2, SMG6, SMYD3, SNAP91, SNCAIP, SNED1, SNTB1, SNTG1, SNW1, SNX29, SNX9, SORBS1, SORCS1, SORCS3, SOX5, SP2, SPAG5, SPAG9, SPARC, SPATA3, SPEF2, SPNS3, SPOCD1, SPRED2, SPTAN1, SRGAP3, SRP68, ST3GAL3, STARD3NL, STAU2, STIMATE, STK32B, STK35, STMN3, STON2, STRADA, STX12, STX8, STXBP5L, SUCLG2, SULT4A1, SUMF2, SUN3, SUSD4, SV2B, SV2C, SYCE1, SYNDIG1, SYNPO2, SYNPR, SYNRG, SYT1, SYT10, TAAR2, TACR3, TACSTD2, TAFA1, TANC2, TANGO6, TAS2R60, TBATA, TBC1D16, TBC1D22A, TBC1D5, TBCD, TCF7L2, TECTA, TEK, TENT2, TES, TESK2, TFEC, TGFB3, TGFBR1, TGM6, THAP12, THSD7A, TIFA, TIGAR, TIMP2, TJP2, TLK2, TMC7, TMCC3, TMED10, TMEM108, TMEM117, TMEM50B, TMEM65, TMOD2, TMPRSS11F, TMPRSS15, TMPRSS7, TMTC2, TNFRSF10A, TNFRSF1B, TNFSF11, TNFSF8, TNPO3, TNS3, TPK1, TPST2, TRAPPC3, TRAPPC9, TRIM23, TRIM43, TRIM68, TRIO, TRIT1, TROAP, TRPC7, TRPM3, TSHR, TSNARE1, TTC1, TTC21B, TTLL5, TUFT1, TYRP1, UBA3, UBE2F, UBE2N, UBR4, UIMC1, ULK4, UNC50, UNC5B, UNC5C, UROC1, USO1, USP25, USP36, USP40, USP46, VAX1, VEZT, VGLL4, VIT, VMP1, VPS13C, VPS26C, VPS45, VTA1, WASF1, WDFY3, WDR33, WDR64, WDR7, WFDC3, WIZ, WNT6, WRN, WWC2, YARS1, ZBTB16, ZC3H11A, ZC3H15, ZCCHC14, ZDHHC14, ZFYVE28, ZMYM4, ZNF169, ZNF277, ZNF423, ZNF45, ZNF474, ZNF488, ZNF529, ZNF536, ZNF554, ZNF592, ZNF672, ZNF793, ZNRF1, ZWINT, ZZEF1, ZZZ3
